Source: Rummagene, which extracts columns of genes from supplementary tables. Genes are given as human symbols even where the study used another organism, and not in the table's order.

Genes (7): PRICKLE3, TNFSF10, HLA-DMA, STAT3, PI4KB, ACSL1, EP300
Column: Table_1.xlsx-Supplementary_Table_10-Unnamed_1

Genes (11): ECD, SNW1, PSMD4, PSMD1, DCPS, TBL1X, RBMXL1, CYP11A1, SMNDC1, SENP2, SDS
Column: Table_1.xlsx-Supplementary_Table_11-Unnamed_1

Paper: PMC11217175
